Paper: PMC11106056
Source: Rummagene, which extracts columns of genes from supplementary tables. Genes are given as human symbols even where the study used another organism, and not in the table's order.

Column: 40643_2024_Article_764.nxml-Table_5-Genes
Genes (9): MAPK14 VEGFA TLR4 PTGS2 MMP9 AKT1 HSP90AA1 CASP3 PPARG
